Paper: PMC5736933
Source: Rummagene, which extracts columns of genes from supplementary tables. Genes are given as human symbols even where the study used another organism, and not in the table's order.

Column: MI2017-4786170.nxml--Target_gene
Caption: either IL-1β or F. nucleatum for 1 d. As shown in Tables 1 and **2**  Regulation of autophagy-associated genes by F. nucleatum at 1 dCTSSPIK3CGDRAM1IGF1NFKB1BIDBAK1TNFSF10INSTMEM74
Genes (10): CTSS, TNFSF10, PIK3CG, TMEM74, BID, IGF1, BAK1, INS, NFKB1, DRAM1
